Source: Rummagene, which extracts columns of genes from supplementary tables. Genes are given as human symbols even where the study used another organism, and not in the table's order.

Genes (666): PPP2R3A XPOT AHCTF1 NEDD4 NFXL1 STAMBPL1 MBNL1 ALPK1 BCOR DPP8 SRSF11 PLAU KAT6B ACVR2A NBN SLC10A7 NKTR PLEKHB2 TRIP12 VN1R1 HDAC8 SKIC3 SOS2 CCDC43 DDX3Y TTC14 NCAPD3 C1orf87 SLC35F5 PLA2G12A LRPPRC RAB11FIP2 ITPRIP SRSF2 LTAP1 MARCHF3 TOPBP1 PNPLA1 NBEAL1 GNAO1 ANGPT1 PBRM1 TGM2 EIF4G3 CNDP2 RACGAP1 MAN1A1 MACF1 GPR17 ZFR NOL8 VCL ARGLU1 CD28 TMEM273 STIM2 CEP70 SNX30 ATG2B KCNMB3 SDCBP UVRAG GBP4 MALT1 COG5 KRT19 ZNF280D CKB NFAT5 MAPKAP1 FYCO1 DHX57 RBP2 RUFY1 ZFPM2 NKIRAS2 ELMO1 USF1 RASGRP1 SPTBN1 CYP4V2 TMTC3 SMDT1 CPPED1 SUPT16H IVNS1ABP CA2 RBL1 NTN4 BAZ1A SHPRH ADAP1 IMMT MAP4K3 KIF1B POR RBBP5 CR2 OR1J4 TUBGCP3 CD46 POLR1B GATA6 MARK1 DEGS2 ERI2 CYFIP2 ITSN2 TMEM230 RBM26 FYN SPMIP9 WDR45 BCAS3 LIN54 IL33R CAST HAUS3 ASH1L TMX3 FZD3 CNGB1 BRD8 KIF15 CYSTM1 PANX1 METTL15 GMPR2 RNASE4 RAB34 TMEM268 APH1A SETBP1 TNPO3 MYCBP2 IL1R1 FAABTP CEP135 LBH USP15 RAB3GAP2 EMSY ZNF292 DCK INPP4B ACTG1 GSTCD FANCC B4GALT1 PTPRC PCDHGC5 NIPSNAP1 NCOA1 RUBCN ABCC1 ZMYM4 PLEKHM2 VMP1 TUT4 SLC41A2 BIRC6 CIP2A ASCC3 TTC21B ATP6V1E1 MPHOSPH9 DHX38 SMPDL3A HERC3 UQCRB ACVR1 ZFP90 RUNX2 MICAL3 CHRNA7 KLRC1 MTMR2 PLCL1 FAM185A SEMA3B ATG3 EXOC4 TOX4 SET KDM2A TERF2 ZFC3H1 PGAM1 SENP7 ADCYAP1R1 NARS2 GTF2H5 MTBP SPATA7 RCBTB2 MTTP SLC16A3 LRRCC1 ANKRD27 ZGRF1 COG3 DOCK10 ZNF81 IKZF1 PPEF2 CCDC91 DPP3 H2AC7 RAB11FIP5 STK26 CYB5R1 ATL2 OGT ME1 OSBPL1A ZNF256 ATP6AP1 BLTP2 RPL22L1 RGS20 SRGAP1 MYD88 CNP TNIK ARMC2 RIPOR2 MYLK4 VSIG10 C15orf61 CSNK1G3 ADM MDM4 DGKE TMEM116 DNAJC10 ALDH8A1 PLAAT1 SNX4 ZNF143 ZFP64 DST ZNF177 SLC20A1 DLG1 DUSP6 SHOC2 CTSS C2CD5 UBA1 LARS1 CNTRL ILK IL1RN TBK1 MTREX CHP1 SIRT7 ICE2 TAF4B POLR2C SSPN EIF2AK3 LIPC MED24 VPS13B UBAP2L PTPRO SYNE1 SPATA45 CWF19L1 CCAR2 EML5 SREK1 MLH3 PUS3 CAB39L RBM25 ANLN GTPBP2 METTL4 MRPS27 FAM76B DAZAP2 ABCG2 IBTK TDRKH NUP214 AGTR1 CXCR5 PHTF2 PER3 LYN BLOC1S6 AFF4 SBNO1 DCAF1 NUDT12 RAB6A ANP32E TMEM39A DIP2B PLCXD3 RUFY2 GUCY1B1 DMTF1 IFT57 PATL1 AMN1 DR1 ATP6V0D1 TUBB2B ICOS ATP6V0A4 HECTD1 CREBBP RAD54B MAP7D3 KCNAB2 ERMARD KDM6A SETD3 NUP54 MAP4 RAPGEF6 ENY2 MEF2A AGPAT4 IRF2 PIP5K1C NIF3L1 IKZF2 GPR155 TNFRSF21 HPCAL1 BUB1B VSTM4 THRAP3 AOPEP ACBD5 HIVEP2 SLC30A9 FUT8 HP1BP3 ZCCHC8 TPCN2 TASOR2 KDM4C EPB42 S1PR4 RIC8B LATS1 TSPYL2 SMOX CPLANE1 ECI2 GPR146 SRRM1 TMEM65 PTPN6 IFT74 WDR48 VPS35 NID1 CWC27 TIPARP SPAG1 MFSD8 RPAP2 SQSTM1 WWP1 DCAF16 PRDM4 THPO CWC25 IFIT5 TBCK NUCB2 SIRAL2 PCNT PLOD3 NKX2-8 TBX19 ANXA4 ERCC8 DNMT3A KLHL27 STAT4 PDLIM1 USP14 NAB2 STX16 ATRN KLRF1 SLC4A7 AKAP11 HUWE1 EHD1 SSH1 CHRM3 IFT81 TSPAN2 BTBD8 NNT SLC39A6 CCDC30 MSH3 PARP1 KANSL1L PDCD6IP HSPBAP1 IL16 NADK2 GTF3C1 LDHAL6B GTF2I EEF2 RAB18 SVOPL PHF14 IMPACT GCNT1 ZBTB41 NUP160 SNX18 CASP8 PJA2 PLEKHA5 SCAI SLA DAXX ATG14 VAV3 SIDT1 PGM2 CDS2 ELF2 TARP SLC22A5 GPSM2 ZNF106 BARD1 EHHADH PIGN ACAD11 HPS5 LRRK2 IFIT3 SF3B1 ZNF638 PGPEP1 ZNF674 CERS2 OSBP VHL PUM1 SSBP3 GPR52 TNRC6B PLSCR1 PPIP5K2 SMARCAD1 ARB2A MAP3K7 XRCC5 TPR ZMYND8 ENPP1 WDHD1 APAF1 RHOT1 DNASE1L1 PRELID2 ANKRD26 SRRM2 COBLL1 ATRX USPL1 SYNE2 PPP1R8 CXCR2 AGK BAG6 LIN9 ARMCX6 ABCC6 NDUFC1 KDM5C HERPUD1 WASL MIB1 LCORL SOX5 SAR1B IER5 E2F4 TMEM229B SLC25A46 CEP95 AFG2A SMC5 PTPN11 ITGA1 NXPE4 CDC50B SHD COQ10B RELCH ALKBH8 DYNC2H1 DHX40 NDE1 CTBP2 MED12 ARNT DYRK1A TXK EXOC1 FRYL APLP2 PALS1 UBR2 LRRC40 ZBED5 TET3 HPS3 PRMT9 KCTD18 SYNJ1 RAC2 LRCH3 GON4L RAI14 AHI1 ARL15 POLR3A ASIP HERC2 PEX7 EFNA1 C10orf88 ILDR1 IL1B ZZEF1 SECTM1 TOP2B KMT2A FLOT1 MUC20 VPS54 ZNF771 SCPEP1 IL10RA SPEN CD53 THAP12 SAXO1 F5 CBL DDX6 THOC2 PRKD3 GRAP2 HEBP1 SLC25A2 SLC10A5 HTATSF1 UBE3A MAU2 CFAP44 N4BP2 BRK1 EPM2AIP1 THEMIS PDE4B LAMA4 INSR RAD50 DDX41 PHF11 IL7R PEX26 MCM3AP MRPL42 PTAFR PRP4K RMI1 SLC9B2 TLR6 NCAN HTR2B TOM1L1 XKR8 NUP42 TCERG1 LY75-CD302 ADGRF1 AKAP9 MED23 SNX13 MIGA1 LPP VIRMA CCNB1IP1 LUC7L3 TRIB2 FBXO34 GOLGA4 RFC5 ZNF462 B3GNT2 OSBPL9 GALNT3 TNRC6A BRWD1 RBBP4 CSPP1 HLTF SWT1 AAK1 CNDP1 DOP1A WDR31 TLR10 PGK1 MROH6 ANAPC5 ARHGAP11A HNMT SLC2A13 SNX22 ZNF184 SMAD5 TMBIM1 NSUN6 RELL1 NFE2L1 SERPINC1 MARK4 PTPN4 SKI MYO9B CNR2 UBA6 CHSY1 WDR19 ANXA5 SREBF2 DBT BTBD3 OXCT1 AREL1 PDHA1 MAP3K4 RERGL MVB12B DHRS3 GPR107 ORC2 BMPR1B ZNF518A G2E3 LAT2 PACSIN2 VPS50 TDRD3 DHTKD1
Column: pone.0139678.s001.xlsx-Feuil1-Supplement_table_1_680_genes_differentially_expressed_in_Mmm-infected_cattle_vs_uninfected_cattle_absolute_fold_change_2_and_p-value_5_10-2
Caption: data input in the correlation analysis was the absolute FC value for each gene (**S1 Table**)  680 genes differentially expressed in Mmm-infected cattle vs uninfected cattle (absolute fold change ≥ 2 and p-value < 5.10−2).(XLSX)  Click here for additional data file

Paper: PMC4592004
